Paper: PMC7867882
Source: Rummagene, which extracts columns of genes from supplementary tables. Genes are given as human symbols even where the study used another organism, and not in the table's order.

Column: atm-09-02-119.nxml--Target
Caption: CSF1R, TGFB1, IDO1, or TNF, and are ongoing and/or enrolling patients with pancreatic cancer (**Table 2**)  Examples of immunotherapeutic targets beyond PD-L1 and associated interventions and clinical trials with eligibility of advanced solid tumors or PDACAlternative immune checkpointTIM3VISTACheckpoint activationCD27CD40GITROX40ICOSMyeloid suppressionIDO1TGFB1TNFCSF1RMetabolic suppressionImmune deserts
Genes (22): HAVCR2, TNF, VSIR, CSF1R, ENTPD1, ADORA2A, LAG3, CCR2, TNFRSF4, CD40, ICOS, NT5E, CCL2, CD8A, CD274, CD38, TNFRSF18, IDO1, TNFRSF9, CTLA4, TGFB1, CD27

Column: atm-09-02-119.nxml--Function
Genes (11): VSIR, TNFRSF18, CD27, IDO1, ICOS, TNF, TNFRSF4, HAVCR2, CD40, TGFB1, CSF1R
